Paper: PMC6855629 (part 2 of 4)
Gene lists read by software from the paper's tables and supplementary files (Rummagene). Names were converted to human gene symbols, whatever the organism studied; row order is not kept.

Column: pone.0225186.s009.xlsx-Sheet1-Unnamed_7
Caption: DEGs HEK293.(XLSX)  Click here for additional data file
Genes (2103): ZNF653, ZWINT, GRHL1, GLTP, KIF3B, TNFAIP3, TMEM177, CACNG8, KLHL21, TCERG1, RNF126, SLC25A51, DDX31, KDM2A, CTNNB1, CELF1, ASPM, STX1A, TIPARP, HSP90AB1, ZCCHC17, KCTD21, UNKL, RBM4, WDR1, PCGF3, PNP, RFPL4A, TOLLIP, TUBB3, HMOX1, GOSR2, RBM19, RAP2B, CLPTM1, SMAD6, LRFN4, GSPT1, ZNF324, CARD6, PTMA, LONP2, LMNB1, EMC8, ZNF551, TYW3, VTI1A, MMP12, NFRKB, CIPC, MLLT3, SRSF4, LGALS1, INTS7, IL6R, ATR, PHAX, NDRG1, AP5B1, PITRM1, GTF2F1, POLH, SCAMP3, CILP2, RRBP1, NUP50, MFSD1, ATAD3B, AP5M1, SCARB1, MOGS, SPANXD, ZNF786, RTN4R, CCR4, ZNF483, TYW1B, REEP3, ANAPC15, PI4K2A, SYTL5, SMG6, PEPD, E2F8, SIX4, MYO19, TJP2, HOXA5, SRXN1, FAM91A1, ATP1A1, HIF1A, P2RY2, DNTTIP2, DHX15, CASP7, CLP1, LRRC8A, AMMECR1, ZNF75A, EHD4, SGTA, USP16, CENPI, TEX14, HOXA9, KDM2B, PANX1, FDXACB1, ACTN4, H2BC14, MRPS12, HSPH1, GIT1, ALYREF, TDG, SLC10A3, POLG, ZC3H4, KMT2B, G3BP2, EIF4E, TNFRSF12A, RNF19B, KNSTRN, TRAF2, SLIRP, IFNAR1, ELL, ALDOA, METTL13, PPP2R1B, SLC1A5, WDR3, MPHOSPH10, UBE3C, BROX, WDR55, PIEZO1, FBXO33, DEXI, DCTPP1, DHX9, RNF34, TREX1, PNN, STIL, NOL9, KLHL18, USP17L2, TOB2, ARHGEF18, KIF18B, NUP188, RRP1, TRMT44, PC, PON2, NAA50, RUFY1, SMIM12, SLC35F2, SRFBP1, ATMIN, UBN1, GNB4, HECTD3, SLC6A8, CCT4, PSMD8, HOXD11, LPCAT1, GOLGA3, SLC6A17, TNRC6A, ARL14, NOP2, PHRF1, RAB27B, PCYT2, FOXM1, RSKR, MEPCE, SIPA1L3, BAHD1, METTL8, HNRNPH2, CCT2, RASSF7, GDPGP1, HSPE1, NEU1, ZIC2, MED15, BCL2L12, IWS1, SNRNP70, SNX5, CC2D1A, CCL7, SOX2, FERMT1, TUBG1, CCDC142, ZIC5, CHUK, KBTBD8, PPP1R12C, KIAA0930, POR, GPR3, URB1, LYAR, NUP62, ERVK3-1, PHF19, CLCN2, ACIN1, CCDC85C, SACK1G, NFKB1, NPM1, NFKBID, DYRK2, FOXC1, DDX24, HOXD10, EARS2, RPUSD1, SLCO5A1, DDX46, OAT, TELO2, NOL11, FAAP20, GINS4, NELFCD, KLF10, MRPL46, ZNF587B, UTP3, CFAP119, CDC42EP2, PFAS, DIS3, FBXL18, HSPA1B, PCDH17, AP4E1, TEX10, GEMIN5, PMM2, SMURF1, WHAMM, GALNT10, TNC, MON1A, SLTM, NACC2, MED6, SLC7A6, BRIX1, SETD1A, BCAR1, HIP1R, DEGS1, GNPDA1, UBTF, VCP, CDC25A, OGFR, MSX2, PPARD, LAMB3, DHX29, SFXN1, FAM53B, RNASEH2C, THOC2, SRM, KIF20B, UTP25, ZNF207, IGSF9, CHRNA10, PCNT, DBI, RNF4, SPRY2, RPP38, TALDO1, AMH, KTN1, RRP36, BCCIP, VDAC1, SIRAL1, NUP93, TRIM21, MCRIP2, HSP90AA1, BEND3, MMP10, FMNL2, SREK1, ZNF267, PTGR3, TRMU, RRP1B, CSTB, ABHD17A, ARPC2, RTCB, ECHDC1, UBA1, HOXD13, ZNF761, PVR, TIMM13, FTL, MAP3K3, UTP18, TRMT10C, TMEM214, SFN, NOC4L, CHPF2, GNL2, KLF16, CARHSP1, MROH6, CMPK1, AMPD2, QTRT1, CSK, SACK1B, NCKAP5L, MBOAT7, TASOR2, BRD4, FBXL6, PKMYT1, ATF5, SRPK1, NUDC, ALG8, TGFBRAP1, RPS6KA4, STIM2, TLCD3A, CDK12, FIRRM, ZNF512B, GABPA, NIBAN2, PTAFR, APEX1, CDC20, LARP4B, SPRING1, LAP3, SPANXC, CORO1A, HNRNPA1, HK1, RBM14, PPM1G, CRABP1, CDCA2, FBXW9, B3GALT6, IQCE, CCNE1, KCNK5, CAMSAP2, TBK1, MBNL1, PRPF3, GAL, ADM, LARP7, RBM39, RANBP3, VGF, NKX2-5, SLC25A39, MARCKSL1, MICA, DVL1, DDX20, ETV5, ZNF526, DYRK1A, DDX3X, PRMT3, ARC, EIF5, PRR13, BLCAP, PEBP1, EIF3B, DNAJC30, RIPK4, GCH1, ZNHIT2, AP5Z1, ETV1, POLR2C, ODC1, YTHDC1, SYAP1, MORC3, PWP1, ATG9A, CCNF, OTX2, NPR2, PPARGC1B, EFNB2, MCL1, CR2, WT1, CCDC32, RRM1, DHX37, TIMP1, LFNG, CCDC8, ADI1, CEP170B, TMSB10, ETNK1, CEBPZ, DPP9, ETS2, NRARP, LLPH, MED21, H2BC18, SFSWAP, PGBD5, LIMD1, CHORDC1, FAM219A, CLU, PHLDA2, LRPAP1, GJA1, TNIP2, DHX34, PGM2, TP73, FLNA, PARP1, RBM45, ID1, RANBP2, SAP30, BMP2, NAA30, PUS1, DDB1, DESI1, ZNF845, KLHL26, ZNF282, USP7, ARPC5L, DSEL, ACTB, USP4, MGAT4B, MBD1, JUNB, SIK1, GBE1, SLC5A6, LIG4, RINT1, WIZ, ZMYND10, TRIM41, NBN, PFN1, SAPCD2, MED24, DNAJC11, TMEM138, UFD1, GRSF1, BRD7, QRSL1, GLMN, MAP2K4, VMA12, CCAR1, RCC1, PASK, MMP1, MRPS25, ELK1, ZNF710, TIMCC, SLC38A12, ZBTB18, BICDL1, TPM3, RRAD, CCN2, CD151, ROCK2, SLMAP, CACUL1, GNA11, CFL1, HOXA11, LRFN3, APOE, ZNRD2, GPR50, PATL1, PPP1R10, FBXO28, GPS2, LRRC58, ESS2, PLK2, DGKQ, BAG2, RPAP3, AHSA1, HNRNPL, C2CD4A, L3MBTL2, SLC12A9, TP53BP1, GPX1, C2orf69, STAT1, CSRNP1, ELOC, COPS9, ACTN1, ERF, XPO1, NAB2, ZNF74, SERPINB2, APEX2, HOXD9, MARK2, PAGR1, RPP30, H3C11, MEN1, CD59, TXNL4B, CARM1, FKBP15, CAPRIN1, TCOF1, RANGAP1, HEXIM1, RIMOC1, DOP1B, NCBP1, IRGQ, GSPT2, KLF5, ABHD5, BCOR, CTC1, HMGB1, DSP, RABEP2, PLEKHO2, POGK, ATP2B1, CCDC86, IP6K1, POLR2L, PPIF, OTUD6B, CDIPT, ZNF234, RCC1L, EYA3, GEMIN6, FXN, ZNF117, PABPC4, PRR22, RHOG, CTNS, POLR2J3, VANGL1, IPO13, NKRF, NASP, RTL10, CEMIP2, PSME3, FMC1-LUC7L2, TUBB2A, MAP1S, POLR3E, ZNF485, TTLL4, POFUT4, C19orf44, NAGPA, DPH2, SNAP47, CLN6, BAX, NSDHL, AGFG1, AP5S1, CSE1L, USP38, MMP13, GLUL, DNAJC5, MZF1, HCFC1, MIDN, DHX30, ABHD15, BCLAF1, PIAS4, SHISA2, RNF8, FOXG1, SRSF8, HNRNPDL, RAE1, SLC4A11, TRIM26, ZCCHC2, RHBDL1, TUBB4B, CCDC137, H1-3, GLRX3, PLK1, TRMO, USF1, XPO6, LYPD1, CD2AP, FARP2, MCM4, EDRF1, SRRT, NOCT, SLC36A1, PRPF31, PPP4R1, SPANXN3, PRRG2, DHX16, AKAP8, POP4, VAC14, RAB31, PPM1F, ACTR1A, GPR75, RO60, NCDN, RBM12, FGFRL1, MAPKAPK2, TEAD4, FRAT2, PDF, NCKIPSD, BRI3BP, MAP1A, AMDHD2, XRCC5, RTKN, MED27, VPS53, WDR90, PCNX3, GSK3A, PPAT, IER5, HNRNPUL1, AP1S3, WASHC2C, TSR1, SPRYD4, FER, SLC30A1, PER1, ARHGAP8, DLGAP5, ABCF1, FBRSL1, ANKLE1, PRP4K, SSB, ZNF503, TOP3B, TFPI2, ENO1, TP53BP2, ZNF430, MAP7D1, SFT2D2, MFSD12, MIGA2, MTA2, DDX21, ZNF286A, SEC23IP, TLE3, STAU1, PRR5, FHIP2B, DNAJC6, CDK13, TXNDC17, NF2, RPS26, FBXW5, INTS8, STARD7, HNRNPR, CCDC97, ATP1B3, MYD88, EI24, PUS7, PLXNA3, GNL3, RAB1B, CETN2, FRMD6, CIZ1, UTP20, UBXN2A, NOL10, ZZEF1, DGCR8, POLR3B, MRPS5, SART1, HEATR3, SLC39A7, WDR77, TRMT1, MCM5, PCDH7, EIF4E2, FURIN, SCAF1, TRIM28, SLC41A1, TAF1D, MAP3K14, GALR2, LSS, BORCS8, BAK1, MAP3K11, ACTR3C, ZSCAN5A, CTU1, PGAM1, NAA10, BRD9, ZYX, ISG20L2, POLR1A, PARN, PIK3R3, ZNF598, SMG9, TXLNA, WFS1, RAD23B, DDX39A, LIME1, CCDC24, HTATSF1, LRWD1, ITPK1, RTF1, TNIP1, JUN, SIX1, TGM1, SAFB, NAT1, TAF1C, CSKMT, PRPF4, RNF10, DUSP5, INF2, PSMD6, CCT6A, TAP2, SF3B3, KMT5A, TTC27, TP53RK, C19orf25, IFFO2, ZNF746, RNF43, ERRFI1, EIF4G1, PNO1, DPP3, GFOD2, CDV3, MSH2, MRM3, ENTPD7, SLC25A32, DYNLL2, F2RL1, SLC2A6, H1-1, FZD8, GORASP2, IPO4, GADD45B, TRMT6, UFC1, PDLIM7, SETD6, BRCC3, DNAJA1, ZBTB7A, BZW1, LIN28B, BAG3, MLXIP, HNRNPAB, DOT1L, TTC38, DUSP18, TOE1, AP2M1, KCTD12, CARD11, KIF23, METAP2, POLR3G, RHOV, GUCD1, SLC1A3, GDF11, TIGAR, BAG6, UBE2N, BMI1, IRX5, KANK2, CHKA, TUSC2, MARS2, RPUSD4, OSBPL11, ABCB10, UMPS, FGD1, POLE4, STIMATE, PNPLA2, LENG9, CHGA, ZNF35, NT5C2, AFG2B, RARS1, RHOT2, MON1B, H2BC9, ANKAR, R3HCC1, SLC35C1, SNRPF, IBA57, RRS1, HYCC2, EIF2B2, SMPD1, NELFB, TLE4, SPACA6, MRPL27, ALDH4A1, SPR, TOR1AIP2, GNL3L, SPOPL, CHD8, NUDT19, C1orf216, DOK3, TRIM8, ITSN1, CBFB, ATG14, ALS2, TOMM22, ZMPSTE24, SNAPC4, TRABD, FASTKD1, DEF8, EMC10, UBAP2L, AMER1, LTO1, CD101, KIFC1, ATXN7L3, DNAJB1, UBE2L3, KLHL42, HSPD1, SKIDA1, MYBBP1A, ACTL8, CNOT3, THADA, MICAL3, NEU3, ERCC6L, SS18, PLXNA2, VMA21, NOL6, LDB1, HOXA13, ZGPAT, IER5L, CHTF18, DLX2, NOLC1, KIFBP, PDCL3, HSPA14, HSPA1A, GAN, C12orf43, SNTB2, USP17L7, IGF2, CA2, NR2F1, CIC, IPPK, SRRD, CYCS, CCND3, ARSB, PYGM, ITGB1BP1, DUSP7, ATP6V1D, BNC1, MAML1, FHOD1, TXNRD1, WDR46, SLC35A4, TSEN54, LRRC8E, FAM174B, FAABTP, BMAL2, TUBA1C, GEMIN4, CAVIN1, STK17A, SLC27A4, CALM1, ZFR, ZNF689, TBC1D10B, XKR8, KCTD9, ATP13A1, ARFGAP1, BRD2, MOCS2, ADRM1, MCAT, ZNF589, C19orf47, TEX261, SNRPD3, CBX3, RAD18, CLDN15, RBM38, FAM222A, RBM41, TANGO2, EXOC5, MAPK1, VDR, SLC25A19, SLC38A7, IKBKE, FOXD1, FAIM, TFB2M, URB2, RBM3, RAVER1, MRPL19, FEM1A, MACROH2A1, LYPLA2, PHLPP2, CHML, HNRNPM, E4F1, CROT, ZNF165, PTPN1, IFFO1, FAM168B, SRSF7, BAMBI, LZTR1, CXXC1, EXOSC10, GLRX2, BYSL, CARD10, MTMR1, HDGFL2, TMEM201, ZNF200, ZNF317, CDK11A, TCF19, REXO4, RECQL, IRAK1, TSFM, SEH1L, NALF2, SCLY, EDC4, EIF3A, TRIM11, BRMS1, NUP98, S100A2, SCO1, TTLL12, ABCE1, IMPA1, SMG5, PSMD2, ZBED1, CHMP7, NOL8, MED29, SLC16A13, SZRD1, SOX13, CYB5B, LMNB2, BCL2L2-PABPN1, WDR33, PRPF19, RAPGEF2, PSMD11, YKT6, DAG1, ATRIP, NAA40, SLC9A1, KIF1C, ZNF101, CERS1, TACC3, TMEM184B, AKT1S1, FOXD4, EN2, GPRIN1, DHRS2, ZNF778, NUP85, RNF40, SPDL1, CYB561A3, SLC26A6, TRIM56, RRM2, ARMC5, COMMD4, ZNF112, TNIK, IFT54, ATXN7L2, ST3GAL2, NPTX2, PCSK7, EMB, KPNA6, GTPBP3, TRAPPC14, SAMD15, HOXA1, NDST1, EPB41L4B, NR6A1, MREG, DDTL, YWHAG, RUNDC1, ITFG2, TBC1D2B, CSNK1G2, TAOK2, RPA4, SLC61A1, BMS1, SERBP1, ARFGAP2, TNPO1, SARS2, UTP14A, HYAL2, ZNF574, E2F7, EOMES, MYO9B, TPI1, RETREG2, NRROS, BAG1, CHMP1A, PRCC, MB21D2, CCNA1, LBX1, IL18BP, FERRY3, PRDM4, VASN, RND1, RBM10, COX20, C6orf47, STX3, RPF1, CRY1, ULBP3, PDAP1, UPF1, FBXL14, SP9, PBDC1, DDX19A, INTS6, FOSL1, HSPA8, PRORP, RINL, TFIP11, ANKRD13B, TMEM102, TWF1, TUBA1B, GBA1, EFHD2, SLC41A2, KHSRP, ATG2A, PINX1, GMFB, SQSTM1, GTF2I, FAM89B, CORO7, ZDHHC18, EIF2B5, MCRS1, TJP1, WDR75, INTS5, DONSON, FUBP1, FAM3C, H2AC12, RIOX1, RDH13, ZBTB2, SGO2, RRP12, UBAP1L, IRF9, KCNAB3, SNRNP25, PSMD7, NDUFAF8, YWHAQ, ORC6, IRS4, MFN2, PLEKHA3, SMIM47, EMILIN1, CDCP1, JMJD6, OPA3, UCHL1, JOSD2, PRDX1, PGAM5, STXBP5, GATA2, ESYT1, ICE1, DDX23, USP15, NHERF1, MYH9, SLC6A6, SCAMP2, ENC1, YWHAH, POLR2B, FBH1, AIMP2, TTF1, RFWD3, KCMF1, MAPK1IP1L, ZNF616, SH3BGRL3, TECR, CLOCK, AP2A1, COPB2, EIF5A2, RDH10, TRMT2A, NOP56, STK10, CYREN, TMEM70, SHB, AGPS, GPR137, PRDM15, TICRR, NEFM, PPP1R13B, WDR4, LBH, LTV1, DCAF15, MGAT1, NFKBIB, GTF3C1, NSUN2, RAB35, LUZP1, RELT, NAE1, SHQ1, APOBEC3B, PGAP6, CLCN7, POLR2F, FKBP4, CAP1, TST, MIP, SRSF6, AATF, CCDC85B, CAPN15, DIDO1, ATP5MC3, HOXB6, MAT2A, HDGF, MYPOP, MPDU1, TOMM40, DYNC1LI1, MPP3, ACLY, EFR3B, CNP, CBR1, ATP6V1C1, ZNF142, BRICD5, SCRIB, FANCA, MNMIP1, ISM1, EIF5A, GAR1, ADM5, SEC16A, YJU2, IMP4, RPAP1, SERPINB8, PES1, PSMA3, WDR62, LRRC14, ORC1, DDN, REXO1, CCAR2, GNAI2, TBX2, URM1, METTL1, SCYL1, MRPL53, MANEAL, FABP5, MTHFS, PSMC3IP, MXD1, AP1B1, COIL, KPNA2, DAZAP2, CTDP1, ARHGEF11, ZFP91, MAFK, SMPD4, ZBTB9, PSMD12, ZC2HC1C, CHERP, CLSPN, PWP2, CPNE3, CACTIN, PEX26, YOD1, ARMC6, CDC37, NXF1, EXOC6, ZC3HAV1, NUBP1, USP36, SFXN2, BAZ1A, FAM174C, ETF1, GIGYF2, PEA15, H4C8, RRN3, TAF5, PRPS1, PDE3B, PILRB, PGP, ASF1B, TXNDC9, TBC1D13, NCOA5, USB1, NCLN, DHCR24, GCLM, HSPA4L, TREX2, CPA4, DICER1, ZNF576, RFK, AP1M1, QRICH1, COA7, REPIN1, RAI14, MRPL28, CENPE, WDR82, ALDH1B1, TUBB6, NCAPH2, SP110, ZNF143, DDX56, UBR7, MED26, ABCF2, PELP1, GLS, AGMAT, SF3B1, ARRDC1, GPD1, HAL, STS, NR1H3, MINAR1, CASKIN2, NOP58, PSMB2, UNK, STK36, UHMK1, CARD9, SAFB2, UHRF1, WDR43, PRKD2, TAC1, DDX51, DUSP3, STEEP1, SELENOW, ZBTB24, PIGW, PCLAF, SURF6, EID2, FGFBP1, CUL1, GATA6, EXOSC4, RND3, TRMT61A, AP4B1, SLC29A3, SHROOM1, GATAD2A, CITED2, SUMO4, DUSP4, ACTG1, SMYD2, CTCF, PTGER2, TRUB2, SLC25A44, KRI1, GYS1, ARHGAP11A, CDCA5, ABCB9, MAP3K6, IDE, CDC6, CLPB, HS3ST3B1, C19orf53, GTPBP6, ZC3H18, NACC1, SSTR5, MAEA, ELF4, CDCA3, CFAP44, KRABD3, PPID, GPN2, TNPO2, SLC25A10, CNOT11, BLTP2, LETM1, JMJD7, AKT2, NAA15, UBXN8, ZNF787, WDR6, DNLZ, FASTKD2, FAAP24, NEURL4, G3BP1, KLHL15, H3C1, MRTO4, EZR, POLR1G, CTPS1, SEMA4F, SEPHS1, DDX52, ALDH1A2, SLC25A53, SH2D3A, EWSR1, OLIG2, PKM, GOLGA4, PPP1R11, DNAJC9, SNAPC2, ZNF335, RBM28, DUS3L, CEP76, EIF4G2, DLX1, UAP1, SRSF1, VCL, SRF, MFHAS1, PAF1, UTP15, RSRC2, KLHL11, RAB5C, LSR, SRSF5, KCTD17, PISD, ALKBH5, YBX1, AP3D1, HOXA6, NUCLEOLIN, DGKZ, EGLN1, TOMM40L, TMEM109, ITPKC, IMPDH1, UPRT, TUBB, SPATA2L, POLR1B, MTPAP, TTC1, HNRNPU, ATP1B1, ERVMER34-1, GINS3, ZC3H7B, GATD1, MED25, SH3GL1, MICALL2, MAP3K9, PTDSS1, VPS18, MSL1, SMU1, GNG5, TPRN, GADD45G, DOHH, PSMD1, COX17, PTBP1, RIPK1, MAP6D1, KLF4, YRDC, FEN1, NCS1, FASN, MLLT1, MEIS2, ENAH, ZNF668, UNC119, ANKLE2, SERTAD1, DMPK, GRWD1, SLC25A22, SNX8, RRP7A, SBNO2, CSDE1, SCO2, FLVCR1, QTRT2, RIC8A, CRTC2, API5, ZNF468, RABIF, GATC, UPF2, NAPA, KIF14, SKI, B3GALT4, ANKRD52, LAMP1, ICOSLG, EGLN2, MRPL51, NLE1, PRICKLE3, ZDHHC5, PHETA1, ZFYVE21, DNAJC2, ANLN, ZNF579, SRSF9, IER3, PLK3, CHAF1A, RELA, PYCR3, AARS2, KLHL25, GATA4, ALG1, PIP4K2B, SUPT5H, FOSL2, BBS1, RAB8A, ZMYND11, GPATCH3, IMP3, PDCD11, RBM25, TUFT1, PIGG, NAA60, H2BC17, KNOP1, ANKRD39, SKIC2, ARFRP1, METTL3, SMAD7, RAPGEF6, SAMD4B, NAT10, MED22, KLHL13, TSC22D4, PIK3R4, EHD1, SLC35F6, DDA1, MYO10, SPRED2, NSMF, GTPBP4, NR2F6, EID3, LRRC45, ILF3, RHBDF2, SPAG1, ACTBL2, ZNF346, ZNF888, HGH1, SPOUT1, PDXDC1, FOXO3B, COX16, TEDC1, LRRC41, CC2D1B, TMF1, MAFF, ABRACL, TCP1, UNG, ICMT, RBM47, DAPK3, CALM3, HUS1, CTTN, NPLOC4, IER2, CERS6, DNAJB6, OSBPL10, NIP7, FOXD4L1, ARHGDIA, ACAT2, P2RY11, RARA, DAZAP1, TBX3, DEDD2, ZC3H15, TBC1D24, DMAC2, SACK1H, POLR2E, PPFIA1, ASF1A, EIF4A1, DOLK, SH2B1, ZC3H12A, CAMSAP3, RNF31, TRIP13, ZNF765, NUDT16L1, RABL2B, ZNF814, ZNF480, PDLIM5, CDC42, MRPS2, PPP6R1, HNRNPH1, AIFM2, SPTY2D1, ZSWIM6, CRCP, TRIM27, PSG4, SLCO4A1, TENT4B, KRTAP21-2, CRK, RPP14, MSH6, TNPO3, PPRC1, SACK1D, ATAD3A, RNF20, PIM2, SLC52A2, CS, GBA2, HOXA2, GPATCH4, IRX6, CHST4, ELOF1, SNRPB2, ETV4, PPP5C, ING1, USF2, ZNF276, STIP1, PRMT2IP, LDHA, ZW10, NSMAF, FASTKD5, GPD2, MAVS, ZNF100, CDK2AP1, JMJD4, SPATA33, KPNB1, SAP130, HNRNPA2B1, GAK, MLKL, MT2A, ATP6V0E1, RABGGTA, C9orf78, GBF1, CAND1, HOXA10, PELI3, TSLIG3A, GCNA, NAP1L4, RASD1, CNTF, FGFBP3, ZNF708, CENPB, PDE12, RCC2, MT1X, ATP5PF, MOB2, KIAA2013, DYNLL1, TCF3, SLC2A1, ATP5MK, RRP15, RITA1, GCDH, SMARCA4, TRIB1, WSB2, RUNX1, RTEL1, CLASRP, MAZ, LARS2, FTSJ3, KIF20A, DDX18, DDX10, ZSWIM8, SHPK, TONSL, HMGXB3, RPL36AL, KLC2, KCTD5, BUB1, PIP4K2C, TOPORS, CARNMT1, RHPN2, DHCR7, MED11, ARID4B, MRPL1, ELAC2, ZNF431, SYK, ZNF254, GIPC1, ATP6V0D1, EPHX4, U2AF1, HNRNPF, FAM120A, TAF5L, PHTF1, DRG2, ZNF799, PPAN, CHD4, GMIP, SPHK2, TIAM1, DYRK3, SMYD5, DMWD, TSR2, EXOSC3, KCTD13, RALBP1, HSPA4, UBQLN4, C20orf204, CCDC124, BTBD1, ZNF628, EMG1, HNRNPA1L3, CTSA, PNRC2, ACTRT3, CASP8, GLB1L2, NOP16, BAIAP2, DLAT, GNPNAT1, SNX22, YTHDF2, MAPK7, PSMD3, VDAC3, INCENP, DCAF1, PUF60, AGFG2, AHR, CALML4, PEDS1, PRDM10, SH2D4A, DNMT1, TRAM2, KNL1, TRA2B, ZNF324B, ELL3, INPP5E, CABLES1, TRAPPC2L, WARS2, E2F4, MRM1, TSPYL1, HS6ST1, PERP, HAUS2, ELMO3, HSPBP1, NDOR1, AMD1, DUSP14, BRPF1, MRTFA, DIP2B, PCYT1B, ZCCHC12, BCR, TOMM34, FZD5, LANCL2, PHKG2, C11orf24, ACTR8, SFXN5, SRC, CD320, PRPF40A, OTUD5, MRPL35, COL11A2, CD2BP2, POLR3H, ORMDL2, SLC25A13, MBD3, DHX38, ASB6, PHF23, ADAT3, HARS1, CCT7, RMC1, PLEKHB2, RNF168, MCOLN1, SLC66A1, YJEFN3, EPS8L1, RBM27, ZNF622, HGS, ASTE1, WDCP, MECOM, SCFD2, SMCR8, MYH14, SGK1, EIF1AD, POLM, TRIM52, SLC25A11, NUMA1, EBNA1BP2, GPER1, DNAAF2, POP1, VIPR1, PTGFRN, CHMP4B, PELO, ZNF771, PA2G4, HMOX2, AKIRIN1, SFPQ, CLPTM1L, B4GALT5, TMEM192, CAMKK1, UBE2G2, RAB36, ARL5A, YWHAZ, STK35, UBALD1, SLC19A1, IRF2BP1, GTSE1, FJX1, PRPF38A, ELOA, DDX54, NOC2L, GAPVD1, CCND1, FBXL19, ZNF121, HEATR1, BUB1B, MRPL3, BOP1, CYB5D1, ADAMTS1, PPP1R37, SLC12A2, LTB4R, SPATS2L, FZR1, MAPRE2, ZDHHC16, GNB3, PITX1, SUMO3, PAK4, POLR3K, MSRB1, TATDN2, WDR81, EIF2S1, HRAS, SETX, GADD45GIP1, PLXNA1, TMT1B, LDLR, PPP2R1A, SPRED1, B4GALNT3, ELOVL1, U2AF2, SF3A2, CCNE2, PRKAR1B, LRRC4, PABPN1, HMGN2, ARHGAP1, EEF1E1, SKP1, RAB21, CLUH, RRP9, GTF3C6, LDLRAP1, SLC16A1, PSMB5, UFSP1, TAX1BP3, ITGAV, ANAPC1, BICD2, MAK16, SLC35E3, COPRS, INTS15, TAF13, ARF3, PHAF1, ZNF174, EXOC7, FAHD1, AURKA, NOP14, TMEM86B, PML, DMRT1, RNPS1, CLINT1, PER2, SPAG5, AAR2, CTNND1, HSPA1L, ITGB1BP2, MFSD2A, EME2, NOL12, NCBP2, TTPAL, MPV17L2, LSG1, BRAT1, LSM12, TCF20, ANXA2, CEP43, CTSD, MED17, INA, STK17B, AGO1, LCMT2, MCM9, FIZ1, RSL1D1, GORASP1, SPRTN, SNAI1, CBX6

Column: pone.0225186.s007.xlsx-Sheet1-DEGs_common_between_SKNSH_and_thalamus; pone.0225186.s007.xlsx-Sheet1-Unnamed_1
Caption: of the neuronal specific MEIS1 targets; 40 genes were common between these two conditions (**S5 Table**)  DEGs Thalamus SK-N-SH.(XLSX)  Click here for additional data file
Genes (38): CNTFR, TMEM144, PLPPR5, P4HA2, KCNH8, RIPOR3, MT2A, KCNA3, DNAJB4, GFRA1, ATAD3C, ZNF729, NR1D1, ACTN2, TENT5A, PADI2, PRICKLE2, COL9A3, HSPA1A, HSD17B3, TPPP3, OSGIN1, HES1, KLF15, HS3ST2, ENOSF1, CNTNAP4, SESN2, BCAR3, SIX4, EVC2, GLIPR2, ABCC2, CCDC78, NPIPB7, BAG3, TMEM63A, OLFM2

Column: pone.0225186.s006.xlsx-Sheet1-DEGs_upregulated_in_the_low_MEIS1_content_pons; pone.0225186.s006.xlsx-Sheet1-Unnamed_1
Caption: expressed in pons comparing the high and low MEIS1 expression cases (FDR≤0.05, S3 and **S4**)  Pons DEGs.(XLSX)  Click here for additional data file
Genes (7): PTPN20, KRT14, ANGPTL4, TMEM215, MSLN, HBD, FOXD3

Column: pone.0225186.s008.xlsx-Sheet1-DEGs_upregulated_in_SK-N-SH_MEIS1_OE
Caption: DEGs SK-N-SH.(XLSX)  Click here for additional data file
Genes (1145): MYLK, SMAD3, SLC30A10, FDXR, NSDHL, NEK6, HCCS, PPIC, CD44, EHD2, GARIN4, FBXO6, STOM, MTCL1, NUDT4, SPP1, FRMD4A, RSAD2, NABP1, ME1, TIGAR, LURAP1L, SEC24D, AKAP7, TMEM237, BTN3A2, GALNT7, PLK2, OGFRL1, GFPT2, TMEM154, ITGA6, ABI3BP, CATIP, TLR2, PDE5A, EBF1, NLRC5, PADI2, GAS2L3, TGFBI, H4C11, ADAMTS3, MKI67, GPC4, LANCL3, CALCRL, SAMD9, OSTM1, TBC1D1, ATP8B3, DERA, PPARG, PDGFA, PPP2R5A, SLC25A30, CUTC, LRRK2, ITGA2, ACSL3, CTSL, IFI16, CRYZ, SLC38A4, MME, DDB2, HERC5, KCNN3, TMEM63A, CYTL1, KIAA1217, GLO1, LRP4, B3GNT5, GLRX3, NPAS3, GDF6, S100A3, LYST, NAGS, UBTD1, LHX8, SLC30A1, GAP43, CTHRC1, HAS2, PMAIP1, IFI44, SCG2, TNFSF9, PLEKHA2, ERAP1, CLCF1, TPPP3, SLC37A1, TMEM200B, FLACC1, ADAMTS12, DKK3, GABRP, SNTB1, ZNF217, AHNAK2, DCN, AMIGO2, TNFRSF10B, TJP1, ADGRG1, TMEM144, IQGAP1, COPZ2, SMAD5, C1orf54, ACP3, OAS2, PRIM2, SCN1B, LAMB3, CANX, LMO4, PLK1, SSC5D, ARPC1B, EFCAB14, SAMD9L, NQO1, ARHGEF26, KDR, AJUBA, RDX, ARHGEF6, B4GALT1, SMAD1, COL7A1, S100A16, TRIM63, B4GALT6, UBE2H, CASP10, PODXL, PDGFD, EIF2S3B, NFKBIZ, SLC16A12, PBXIP1, QKI, RNF6, YWHAZ, ASB9, DNAJB4, PLAT, SEMA3E, MATN2, BAG3, ECT2, PLN, ZNF467, DCBLD2, MX1, PHLDA3, SP100, AXL, IGSF3, MR1, TRIO, RILPL2, HECTD2, KCNJ2, TMEM217, LMNA, YBX3, CNTNAP2, SESN2, IGFBP7, EPHX4, ZCCHC24, GPR87, INSYN2A, SCN11A, SH3BP5, CFAP299, UTRN, FSTL1, KPNA4, ARHGAP29, OSGIN1, TNFRSF19, WWC2, NRCAM, ROR1, PHEX, EHBP1L1, PTGFR, ADAMTS15, RRAS2, RND3, NALCN, KPNA3, SPRY1, FIBIN, LMAN1, CDON, ZDHHC20, SEMA3A, DGKA, COL5A1, ODC1, FUCA2, C10orf90, MVP, EPHB3, FBN1, KCNK13, NTS, GYG1, ATN1, SLC66A3, STRIP2, DROSHA, RRM2B, IKBIP, IFITM2, TOM1L1, ERMP1, PTPN12, NOTCH3, RAPGEF5, NTN4, ITM2A, USP18, SLC6A4, RGS20, PDE7B, NRIP3, MB21D2, KIF13A, NPEPPS, HSPG2, ANXA3, TNNI1, IGFBP4, IL6R, ARHGAP18, MAP3K14, ANXA2, SEMA3C, IL15, LRRC40, NID1, PHF11, HEXIM1, SERPINB9, SPATA18, ANKRD2, CHRNA9, IFI35, RPEL1, CDH18, TNNT2, TNFRSF10A, REXO5, PXN, SYTL5, TEAD2, SMPDL3A, REST, CORIN, CEP170B, RAB13, FLNB, PDP1, PALLD, PTGR1, VCAN, PID1, OCIAD2, SLIT2, LINC02798, PTN, GXYLT2, ZNF385A, HCLS1, IL21R, S100A6, NPAS2, CCDC80, CCNG1, SPRN, COL3A1, DTX3L, GNG12, P4HA1, KCNMA1, CDH20, STK26, PLAGL1, TNFRSF1A, ALPK1, PTHLH, TEX36, SPACDR, WNT5A, PKM, MAP3K8, GIMAP2, PTPN14, S100A11, IRAK4, CDC20, JADE2, PRKAG2, OLFML3, TLR6, RREB1, CAVIN2, RIMS2, CDO1, HMGB1, VEPH1, NMI, GBP3, UFL1, MMP14, FOS, PLPP4, ADORA2B, HTRA1, SFRP1, SBSPON, CRISPLD1, ARHGAP20, PROM1, CREB3L2, SPRY2, PIK3CB, LAMP5, PLS3, ADAM9, TMTC2, GABRA2, DIO2, AMOT, ALPK2, IBTK, LGI1, DNAJC2, PTGFRN, SLC16A9, ITGA9, HPD, MANF, NAV1, DRAM1, RUNX1, SPATS2L, HLA-C, PLEKHF2, RRAGC, PDS5B, PDGFC, ERLIN1, SP110, MBNL2, NFATC4, TMEM65, PCYT2, BAIAP2L1, SH2D5, HSDL2, NRG1, KRT8, GRAMD2B, MOV10, KIF1C, SMNDC1, ARHGAP10, MPDZ, SRPX2, ANGPTL1, STK3, EPS8, SQSTM1, TXK, RASSF4, ST6GAL1, ANKRD28, DAB1, CRTAP, BAIAP2L2, HEBP1, NLGN1, UGCG, DDX60L, SYTL2, SYT6, MUC1, ANP32B, PDGFRL, TNS2, LNX1, STARD8, WLS, FOXO1, GABRA4, CEP55, DIRAS3, SLC38A6, SLC47A1, MDFI, ISG15, ST3GAL1, CPVL, SCARA3, CSF1, LAYN, ITGA4, CPS1, UACA, BTBD19, TMED5, RBPMS, COL11A1, ELF4, C3orf52, ASB5, TSLIG3B, KMT2D, TRIM21, TUBB6, ATP8A2, FTH1, SLCO3A1, VMP1, NPY, NEK10, ERAP2, COL5A2, ARHGAP28, E2F7, TWSG1, RNF213, NRP1, HAS3, COL18A1, OCLN, ANKRD45, MEIS1, GRAMD1C, TRANK1, MEGF10, VOPP1, ANXA11, COL27A1, TRIM59, RBM47, NUP62CL, CATSPERT, SGCE, HRH1, PDZRN4, EFNB2, PKP2, LIPA, CMPK2, FGFRL1, ART5, PABIR2, PALMD, CTNNAL1, MSX1, SPSB1, FAP, MAP1LC3B, PYGL, CIT, TIAL1, CLIP1, TNKS2, IFI44L, BDKRB2, CCNYL1, RDH10, RGL1, GFRA1, NDNF, EFNA4, FILIP1L, OSR2, PIWIL4, PACS1, RBPMS2, HEG1, TRIP6, SIX1, ITGA3, RCN1, SELENON, FADS2, PLSCR1, S100A2, ACTN2, GASK1B, MGP, CUL1, TAP1, MT2A, SOX2, BTG2, PTP4A1, ANKRD50, SRPX, HSPA5, OASL, PHLDB2, LARP6, LAMC2, ZNF521, HOATZ, BHLHE40, PTX3, MOCOS, TPST1, HLA-E, EIF2AK4, MYOF, SGCD, OLFML2B, TEC, MOV10L1, NHS, FBXO32, FHL1, ECSCR, KAZALD1, FILIP1, SON, CAST, SLC9A1, UPP1, CENPE, RPS27L, GPC1, GPX8, RBM43, NEDD4, ZFP36L1, LPCAT2, NIBAN1, BLNK, PSTPIP2, PRSS35, PAK2, ITPKB, ANXA4, JCAD, SERPINE2, VXN, RIT1, UGP2, CDC50A, ZC3H7A, CDK15, NIPAL1, SMIM32, MYLK2, SUSD5, ARHGAP21, GRIA3, PRSS23, CARMIL1, SERPINB7, ASAP1, KCNN4, IRF9, PSMB8, IER5, SHISA5, ENC1, PLP1, PARP9, SLC16A4, KIF20B, SORBS3, EEA1, TYRP1, RRBP1, PARP14, DBI, MCTP2, SUCLG2, SLC2A12, INPP4B, LGR4, EIF2AK3, SLC22A1, SLC7A11, PBX1, DNAI1, CRACR2B, EFHD2, YAP1, SFT2D1, SPINK6, NFAT5, RNPEP, SLC39A8, LRATD2, S1PR3, FGF2, DYNC2H1, CD109, SPOPL, BASP1, FNDC3B, LEPR, ENOSF1, MAK, TNFAIP8, MID1, RIC1, PDIA5, PPP1R15A, BAK1, STON1, SIPA1L2, RRAD, MAN1A1, CD99, C1orf115, RUNX1T1, TCF7L2, SLC38A11, LAMB4, PYROXD2, PHLDA1, NT5E, FERMT1, WWC1, TNFRSF9, ANTXR1, STEAP1B, TRIM5, PRR13, LRRC15, ERICH5, USP14, DOCK1, EDEM3, TLR4, EMP1, TGFB3, MGARP, ADAMTS16, YES1, LCAT, SOX5, TJP2, MYPN, THSD1, PPP1R3C, MCU, QSOX1, BCAR3, LAMP2, NFE2L3, SLC6A16, TPM1, PLCL1, SDC2, AHNAK, HMGCS1, SP140L, ANK3, ITSN2, HKDC1, MAOB, KLF5, PTPRE, USP24, TLCD2, PLEKHH2, CCDC160, WWTR1, TMEM87B, NFIA, BFSP1, IFIT1, LYPD6B, CAV1, MCUB, RAB31, GALNT10, EMP3, POLR2A, IKZF2, IRAG2, ZFHX4, MARCHF10, SDCBP, SGK3, GRIN2C, LONRF2, NAV2, ITGA5, ITGB1, FRMD6, SLC8A1, FAS, PALS1, TTLL7, ST3GAL5, PSME4, HSP90B1, RUNX2, IRX3, DUOX1, THY1, GSG1, JAM2, EHBP1, SFRP4, CNTN3, FHIP2A, DDIT3, VDR, LIFR, PABPC4L, LDAF1, NHSL3, ITGB5, CCDC169, EOGT, SERPINC1, HACD1, PROCR, MNS1, IFIH1, LRP1B, UGGT2, SIX5, LOX, OLFML2A, F2RL1, VLDLR, DBF4, SMO, ASPN, KCNAB1, PRKCH, LRRC17, PTGER2, CMPK1, IGF2BP2, APOBEC3C, TMSB4X, STYX, PSG4, LHFPL6, MACF1, EPB41L2, EVI2A, CDKN1A, ELK3, GINM1, PLCD3, SMG1, CDCP1, OPTN, GPM6B, NOTCH1, FAT4, PDIA3, B2M, GDF15, KCTD9, RAI14, PNPLA3, RGS10, PLD1, RGS16, SYT9, MYO5B, EDEM1, UEVLD, MFGE8, LUM, LIPG, ARRDC3, GALNT1, TMEM37, BAG2, XAF1, PLIN3, IQGAP2, ARHGAP30, HGF, RAB43, ADAMTS6, EPG5, BCL3, PPFIBP1, NOTCH2, TPBG, DOCK11, CACNA2D3, BST1, SGO2, CSPG4, RAP2B, CCDC3, RGS2, FAM114A1, TRABD2B, PITPNM2, HNMT, SCRG1, MBD6, IL31RA, CCNB1, PEA15, LYPD6, DEPDC1, SPDL1, LAD1, PRICKLE2, PLEKHA5, BLOC1S2, CAMK2D, TENT5A, ANXA1, P4HA2, KLHL36, DEPDC7, BCL2L12, LMCD1, FREM1, FXYD5, CHST15, NELL2, BDKRB1, BMAL2, SOCS1, SOCS3, HACD2, KCTD12, HSBP1L1, SOX6, MAML2, NFATC2, INSYN2B, SLFN12, CLMB, TGIF1, SVEP1, CREB3L1, PSMA4, ITGBL1, PIEZO1, ATP2B4, KIRREL1, RFFL, DNMBP, CCDC148, SYPL1, IDH1, UCN2, CDC50B, CAPN2, ZNF267, CXCL8, STX16, PLAU, ADAMTS20, HTR7, CFAP54, TOP1, CPA4, GJA1, NPIPB4, AKR1B10, ADRB2, MBOAT7, ABLIM1, ATP8B1, DEPP1, ANXA5, EDN3, TENT5C, CD82, ACSF2, SPEG, NR3C1, ARSJ, CDCA2, DCTD, ADAM33, SNAP23, MALT1, TLR1, GPCPD1, PTPRG, C1GALT1, LIMS1, AMFR, HERC6, TRPS1, SLFN5, MERTK, TARS3, RHBDF1, PLEKHA7, LYPD1, FUS, EGFLAM, TRAM1, CXCL10, GBE1, RAB32, ADAMTS5, ABCA1, BMP2K, CEP112, DDX60, IFITM3, ECM2, POU2F3, FZD7, ATF3, HSD17B3, SERTM2, PTTG1, DCPH1, GPR37, NR1D1, SIX4, BAMBI, KDELR3, LGALS1, AMOTL2, LIMA1, SMCO3, CGNL1, TMTC1, CMKLR1, COLGALT2, S100A10, ANO4, CYRIA, LRATD1, MAN2A1, AIFM2, EPHA2, ASPH, LDB2, MVD, FANK1, ABCC3, ZNF106, LUZP1, IRF7, NEK7, SPARC, MANBA, TNS3, MYBL1, CKAP4, STK17B, PRNP, PSG5, SEC63, KTN1, VDAC1, SLC17A8, KCNE4, FZD6, MBOAT1, CHPT1, CPED1, MYO5C, COTL1, FBLN5, WTIP, FABP3, TRIM25, GAB3, ATP1A1, BTN2A2, NACC2, SEMA5A, GCLM, ZNF703, CASP6, PCGF5, MAP1LC3C, NUCB2, GSTO1, NFE2L2, IL32, DCC, ADGRL3, YARS1, TGFB1, LTBP1, MT1E, IDI1, TTC27, HS2ST1, SEMA3D, TTC39B, DNAJC13, S1PR1, MICALL2, NPC2, IFIT3, ABCC2, QPCT, ADAM12, EDNRB, LRRC8B, LDHA, SLCO2A1, ALOX5AP, IL13RA1, TGFBR2, CYSTM1, GAD1, TFPI, CRYM, ABHD4, GRB14, GEM, KCNK1, APCDD1, SNX5, ODAPH, ANTXR2, C6orf141, DDIT4, NAMPT, PSMB9, BMP1, GLIS2, STRADB, IL6ST, IFIT2, PADI3, INO80, TAX1BP1, FAM111A, ARL6IP5, MT1X, SQOR, PPA2, FRRS1, IL1R1, LCP1, TEP1, HMOX1, TAGLN2, FLVCR2, SVIL, GLIPR2, FGFR2, BNC2, TRPV4, PPP2R2A, LRP1, FKBP11, ANKRD33B, NEB, DOCK5, TWF1, METTL24, PSME1, MYH3, GPRC5A, TRIM9, ISOC1, CD59, ADCY8, RNF182, LDLRAP1, CRYBG1, CSRP2, MGAT2, CCDC85A, PON2, TLR3, THBS2, FGF5, MRC2, CA12, HMMR, HEXB, ART4, ERBB3, RHOC, ALS2, ACAT2, MOB3B, NFE2, ARHGAP5, COL1A1, RFX7, SERPINB1, L3MBTL3, FZD8, ARHGDIB, PPL, PIK3CD, RAB8B, MEST, HES1, MDM2, HPX, ANKRD52, LRRC8E, CASP8, VAT1L, PCDHGA10, GXYLT1, IRF1, TLCD4, HACD4, DHCR24, MICAL3, PCDHB2, KAZN, LACC1, NPHP3, TGM4, P3H2, CTSS, HERC4, FBLN1, CYSLTR2, PLCE1, SSR3, PDLIM1, CDH7, SLC12A4, CYBRD1, RHOU, STK17A, RIGI
